Paper: PMC8748537
Source: Rummagene, which extracts columns of genes from supplementary tables. Genes are given as human symbols even where the study used another organism, and not in the table's order.

Column: 41467_2021_27670_MOESM4_ESM.xlsx-Restriction_factors-gene_symbol
Caption: human hepatoma cells using a pooled human genome-wide lentiviral ORFs library encoding more than **1**  Supplementary Data 1
Genes (1345): AATF ABCC4 ABCC6 ABHD6 ACAT2 ACBD4 ACER2 ACHE ACO1 ACOT7 ACOX2 ACSF2 ACTA1 ADA2 ADAM12 ADAM15 ADAT1 ADCK2 ADCY6 ADGRG5 ADIPOR1 ADIPOR2 ADM ADPRS ADRB2 AEN AFF4 AGGF1 AGO1 AGO3 AIFM2 AKAP8L AKR1C4 AKT2 ALDH16A1 ALG10 ALG12 ALG5 ALLC ALS2 AMOTL2 ANGPTL2 ANKDD1A ANXA2 AOC2 APEX1 APLF APOBEC2 APOBEC3H ARF1 ARFGAP3 ARHGAP17 ARMC1 ARMC2 ARMCX5 ARPP21 ARR3 ARRDC4 ART5 ARTN ARV1 ASAH2B ASCC3 ASCL2 ASIC2 ASMTL ASPA ASTE1 ATAT1 ATF3 ATL3 ATOH8 ATOX1 ATP2B3 ATP5F1E ATP5MC1 ATP5MJ ATP6V0E1 AURKAIP1 AURKB AURKC AZI2 B3GALNT1 B3GNT2 B4GALNT1 B4GALT6 B9D1 BABAM2 BATF3 BBLN BBS1 BBX BCL11A BCL7B BDH2 BDKRB1 BEND2 BEX3 BFAR BLK BLOC1S4 BLOC1S5 BMF BMP1 BOD1 BOP1 BORA BPGM BRD4 BTBD1 BTBD3 BTF3 BTN1A1 BTN3A3 BUB3 BYSL C11orf58 C16orf54 C17orf75 C19orf18 C1QB C1QL2 C1QTNF1 C1QTNF3 C22orf39 C2orf15 C3orf38 C3orf52 C5orf15 C6orf141 C8orf58 C9orf72 CA11 CA13 CA5A CA5B CABP7 CACNB1 CACNG3 CADM1 CALML5 CALR CAMK2B CAMKK2 CANT1 CAP1 CAPN1 CARD19 CARD8 CARF CASP2 CASP6 CBL CBY2 CCDC126 CCDC138 CCDC57 CCDC69 CCDC78 CCDC90B CCL22 CCL27 CCL3 CCL8 CCN2 CCN5 CCNB3 CCNE2 CCR1 CCR4 CCS CD1B CD1E CD2 CD200R1 CD300C CD36 CD47 CD52 CD74 CD86 CD8B CD9 CDADC1 CDC42EP4 CDC42SE2 CDCA3 CDCA4 CDH26 CDK11A CDK17 CDK2AP1 CDK5 CELF2 CEND1 CENPI CENPT CENPU CEP85 CFAP20 CFAP298 CFAP46 CFAP47 CFAP92 CFLAR CGA CGB2 CGGBP1 CHD2 CHEK2 CHI3L1 CHKA CHMP2A CHMP6 CHPF2 CHRNB3 CHRND CHST8 CIMAP1A CISD2 CLCNKB CLDN14 CLDN17 CLDN18 CLEC11A CLEC4E CLEC5A CLEC9A CLIC3 CLMP CMTM1 CMTM7 CMTR2 CNNM1 CNOT6 CNOT9 CNTD1 CNTN4 COA6 COG8 COL8A2 COLEC10 COLGALT2 COMMD8 COPS6 COPS8 COQ8A COX4I1 COX4I2 COX8A COXFA4L3 CPNE1 CPO CPSF4 CRACR2B CRCP CRISPLD2 CRP CRTAM CRY1 CRYGN CRYM CSF2 CSN3 CST2 CSTL1 CTBP2 CTCF CTDSP1 CTH CTRB1 CTRL CTSB CTSZ CWC27 CXCL12 CXCR6 CYB561 CYB5D1 CYB5R1 CYBB CYC1 CYP19A1 CYP20A1 CYP3A4 CYP3A5 CYP3A7 CYP4B1 CYP4F11 CYP4F22 CYSTM1 CYTH2 DAAM2 DAPK3 DARS1 DARS2 DBR1 DCAF4L2 DCLK2 DDB2 DDIT4 DDR1 DDX25 DDX56 DDX60 DEFA5 DEFB104B DEFB132 DELE1 DENND6A DEPDC7 DERL1 DGCR2 DGKB DGKE DHDDS DHDH DIPK2A DMPK DMWD DNAAF3 DNAJB1 DNAJC15 DNAJC18 DNAJC19 DNAJC22 DNASE1L3 DNTTIP1 DOK5 DPH2 DPH3 DPPA4 DPYSL5 DRGX DTD2 DTL DUS1L DUSP1 DUSP11 DUSP29 EBF4 ECEL1 ECHDC3 ECI1 EDDM3A EDN2 EEF1A2 EEF2 EEPD1 EFHD2 EGFR EGLN2 EGR2 EHD2 EHD4 EHHADH EIF3J EIF3L EIF3M EIF5A ELAC2 ELF2 ELN ELP1 ELSPBP1 EMC7 ENG ENOPH1 ENOX2 ENTPD4 EP400 EPB41L1 EPHA3 EPN1 EPO ERG ERICH5 ESAM ESR1 ESRRA EVA1C EXO1 EXOC7 EYA1 EZHIP F2RL2 F9 FAHD2A FAM110D FAM131C FAM133B FAM13C FAM177A1 FAM178B FAM219A FAM234A FAM241B FAM32A FAM3B FAM43A FAM47A FAM53A FAM9C FANCC FANCI FANCL FAXC FBLN5 FBXL18 FBXO3 FBXO4 FBXO9 FBXW4 FCRL2 FERMT1 FGA FGF5 FGF6 FGFBP3 FICD FJX1 FKBP3 FKBP9 FLRT1 FLT3LG FLVCR2 FN1 FNDC9 FOXL2 FOXN3 FRMPD2 FSTL1 FUT3 FUT6 FXYD1 GABRD GALNT6 GAPDHS GARIN1A GBGT1 GBP1 GCG GCLC GCOM1 GDF9 GDPD1 GDPD2 GFAP GFER GFOD1 GGA3 GHITM GJB2 GKN2 GLRX2 GLYCTK GNA14 GNAO1 GNAS GNB5 GNG10 GPN1 GPR12 GPR162 GPR37L1 GPR4 GPX3 GPX8 GREM1 GREM2 GRHL1 GRID1 GRPEL2 GSS GSTA3 GTF2I GTPBP2 GUCA1A GUCA1C GUCA2B H2AC1 H2AJ H2AZ1 H2AZ2 H2BC17 H2BC9 H3C10 HAUS1 HAUS7 HBE1 HDDC3 HELLS HESX1 HEXB HHIPL1 HIGD1A HKDC1 HLA-DOA HMGCL HMGN1 HMGN2 HMGN3 HNRNPF HOMER3 HORMAD2 HOXA1 HOXB5 HOXD3 HOXD8 HPS3 HS3ST3A1 HSD11B2 HSD17B12 HSD17B3 HSD17B7 HSD3B1 HSF1 HSPB9 HTN1 HTR3A HTR4 HTR7 HTRA4 HYKK IDS IER5 IFI6 IFIT3 IFNA1 IFNA10 IFNA13 IFNA17 IFNA2 IFNA4 IFNA5 IFNA6 IFNA7 IFNGR1 IFNL1 IFNL2 IFNL3 IFT25 IFT43 IFT81 IGSF11 IK IKBKG IL10 IL11RA IL12RB2 IL17D IL17RB IL17RE IL1R2 IL1RN IL24 IL25 IL27 IL3 IL36A IL4I1 IL6 IL6R IL6ST IL9 IL9R INPP4B INPP5E IPMK IQCF1 IRAK1 IRAK1BP1 IRF8 IRX6 ITGA6 ITGB1 ITGB2 ITK ITLN1 ITPKC IVD JADE2 JAKMIP1 JMJD8 JPH4 KAT2B KAT8 KCNA6 KCNG3 KCNK4 KCTD18 KHDRBS1 KIF3C KIFC2 KITLG KLHDC8A KLHL14 KLHL3 KMT2E KRT17 KRT18 KRTAP20-1 KRTAP3-3 LAIR1 LAMTOR5 LCE1A LCN2 LCORL LDHD LDLRAD3 LECT2 LGALS9B LGALS9C LHFPL6 LIF LILRA4 LIMD1 LIMD2 LIN7A LIPF LIPH LIPM LMAN2L LNPK LONRF2 LOX LOXHD1 LPAR4 LRBA LRFN4 LRP11 LRP8 LRRC1 LRRC42 LRRC45 LRRC46 LRRC47 LRRC71 LRSAM1 LSM7 LSM8 LTA4H LTB LY6D LYG2 LYL1 LYPLAL1 LYZL2 LZIC MAF1 MAFB MAGEA2 MAGEA6 MAGEB2 MAGEB6 MAGED1 MAGT1 MAK16 MANSC1 MAPK1IP1L MAST2 MAST4 MATN2 MATN3 MAZ MBIP MCCC2 MCM8 MED20 MED27 MED30 MEIOB MEST MFSD8 MGAT2 MGST1 MIB1 MIPOL1 MIX23 MKKS MLLT11 MMGT1 MMP16 MMRN2 MNDA MNS1 MOB1A MOCOS MORF4L1 MORN2 MPIG6B MPV17L MRAP MRNIP MRPL10 MRPL11 MRPL15 MRPL24 MRPL28 MRPL3 MRPL30 MRPL32 MRPL37 MRPL43 MRPL47 MRPL50 MRPS25 MRPS33 MS4A2 MS4A8 MSMB MSN MSRB1 MST1 MTARC2 MTERF2 MTERF3 MTERF4 MTMR2 MTPN MTRF1 MUC20 MUCL1 MUSTN1 MUTYH MXD3 MYBL2 MYD88 MYG1 MYL7 MYLK3 MYO18A MYOC NAGLU NAPG NAT1 NCALD NDEL1 NDP NDUFA10 NDUFB1 NDUFB10 NDUFB5 NDUFB6 NECTIN1 NECTIN2 NEDD8 NICN1 NIT2 NKAIN2 NKG7 NMRK1 NOL12 NPDC1 NPM1 NQO2 NR0B2 NR1I3 NR2C2AP NR6A1 NRBF2 NREP NRG3 NT5C2 NTN5 NTPCR NUBP1 NUDT2 NUDT21 NUDT8 NUP37 NXF3 NXPH1 NXT2 OAS1 ODR4 OGG1 OGN OLFM1 OPRL1 OPTC OR10AG1 OR10G9 OR10J1 OR10T2 OR2A4 OR4D1 OR4K17 OR4K5 OR51E1 OR52E6 OR52W1 OR5T1 OR6C4 OR6K2 OR8B4 OR8D4 OR8H2 ORAI2 ORC6 ORM1 ORMDL3 OSER1 OSTF1 OTUB2 OXCT1 P2RX6 PACSIN1 PADI4 PAEP PANK2 PATE1 PBX2 PCCA PCCB PCDHA6 PCDHB12 PCDHB13 PCMTD2 PCOLCE PCP4 PDE6D PDF PDGFRA PDIA2 PFDN5 PGK1 PGM2 PGPEP1 PHF11 PIGH PIGT PIN4 PIP4K2B PIP5KL1 PITPNA PITPNB PKD1L2 PKDCC PLA2G2C PLAAT5 PLAGL1 PLEKHA1 PLEKHG5 PLEKHO2 PLIN1 PLP2 PLPBP PLTP PLXDC1 PM20D1 PMS1 PNMA2 PNMA8A POLD3 POLK POLR1C POLR2L POM121 POMGNT2 PPIL4 PPM1A PPOX PPP1R1A PPP1R1C PPP1R3F PPP2R2D PPP2R5C PPP5C PPP6R2 PRB3 PRC1 PRCC PRDM5 PRDX5 PRELID3B PRKACG PRKAG2 PRKAR2A PRKCSH PRL PRMT6 PROCA1 PROCR PROM2 PRPF4 PRPH PRR27 PRRC1 PRSS12 PRSS33 PSCA PSEN1 PSG3 PSG5 PSKH1 PSMB1 PSMC5 PTCD1 PTCHD1 PTCHD4 PTEN PTGDR PTGER2 PTGER4 PTGES3 PTH PTK6 PTMA PTOV1 PTP4A2 PTPMT1 PTPN4 PTPN6 PTPRC PTTG1 PUM3 PWWP2B QRFP QSOX1 QTMAN RAB15 RAB33B RAB40C RAB5A RAB5B RAD23B RAD51D RAET1E RAG1 RAPSN RARB RARS1 RASGEF1B RBCK1 RBFOX2 RBKS RBM11 RBM48 RBMX REM1 RETNLB RFC2 RFC5 RFPL2 RGS17 RHAG RHOQ RHOT1 RILPL2 RIMBP2 RIMKLB RIPK4 RIPPLY1 RIT2 RLBP1 RLN2 RMND1 RNASE7 RNF103 RNF141 RNF144B RNF182 RNF185 RNF213 ROBO3 RPAP2 RPF1 RPH3AL RPL19 RPL23 RPL26 RPL34 RPL39L RPL7L1 RPP14 RPP25L RPP40 RPS16 RPS6KA6 RRAS2 RTBDN RTL8C RTN2 RXRB RXRG RYBP S100A14 S100A8 S1PR4 SAMD10 SAMHD1 SARAF SCAMP4 SCARB1 SCFD1 SCG5 SCGB1C1 SCMH1 SCOC SCP2D1 SDCBP SDHAF2 SEC14L3 SEC24C SEC61G SECISBP2 SEL1L2 SELENOT SEMA3G SEPHS2 SERAC1 SERINC2 SERINC3 SERPINA4 SERPINB2 SERPINE1 SFRP2 SFT2D2 SFTPB SGCD SH2D4A SH3BP2 SH3RF3 SHBG SHD SHISA5 SHTN1 SIAH2 SIGLEC12 SIRPB1 SIRPD SIRPG SIRT6 SLAMF8 SLC11A1 SLC12A8 SLC17A3 SLC19A2 SLC1A7 SLC22A12 SLC23A3 SLC24A4 SLC24A5 SLC25A29 SLC25A5 SLC26A1 SLC27A2 SLC2A12 SLC31A1 SLC35E2B SLC35F6 SLC36A2 SLC37A3 SLC39A3 SLC39A9 SLC45A3 SLC46A2 SLC46A3 SLC50A1 SLC5A7 SLC60A2 SLC7A1 SLC7A2 SLPI SLTM SLURP1 SMIM11 SMIM3 SMIM8 SMOC1 SMUG1 SNAP23 SNF8 SNRPD3 SNRPF SNRPG SNX17 SNX7 SOAT2 SORCS3 SOWAHA SOX30 SOX7 SP140L SPACA3 SPAG16 SPAG7 SPATA3 SPATA4 SPATS1 SPDEF SPIN2A SPINDOC SPINK1 SPINK2 SPINT2 SPMIP8 SPNS2 SPP2 SPRR1B SPRTN SRC SREK1 SRI SRSF1 SRSF9 SSC4D SSUH2 STAR STARD5 STATH STAU1 STEAP3 STEAP4 STIMATE STK17A STK24 STPG2 STX12 STX16 STXBP4 SUCNR1 SUGCT SUN5 SWSAP1 SWT1 SYCE1 SYDE1 SYNJ2 SYNPR SYT1 SYT11 TAAR8 TAFA1 TANK TARBP2 TAS2R5 TAS2R7 TAS2R8 TBC1D10A TBC1D23 TBX22 TCEA1 TCEAL3 TCEAL4 TCEAL5 TCEAL6 TCEANC TCERG1L TCIRG1 TDRD3 TEDC1 TEKT2 TEKT4 TENT4A TESC TESK1 TESMIN TESPA1 TEX19 TEX261 TEX38 TFAP4 THAP11 THAP6 THAP7 THBD THUMPD1 TIMM10B TIMM13 TIMM17A TINAG TIPE2 TLCD3A TLL1 TMEM109 TMEM120A TMEM125 TMEM171 TMEM175 TMEM179B TMEM208 TMEM222 TMEM248 TMEM259 TMEM26 TMEM263 TMEM273 TMEM45B TMEM71 TMEM79 TMEM87A TMEM91 TMPRSS11E TNFAIP6 TNFRSF17 TNFRSF25 TNFSF13B TNFSF4 TNIP1 TNNI2 TNNT1 TNNT2 TNS4 TOMM40L TOX4 TP53RK TPGS2 TPH1 TPSAB1 TPSD1 TRAF1 TRAF2 TRAF3IP2 TRAPPC10 TRAPPC3 TRAPPC6B TRIAP1 TRIM16 TRIM25 TRIM32 TRIM39 TRIM55 TRIM63 TROAP TRPV5 TRUB2 TSACC TSC22D1 TSC22D3 TSGA10IP TSLIG2 TSPAN12 TSPAN18 TSPAN2 TSPAN9 TTC16 TTC27 TTC31 TTC6 TTF2 TTLL1 TTLL2 TTN TTPA TUBA8 TUBB1 TUBD1 TXNDC8 TXNRD1 TYR TYW3 UBA3 UBE2J1 UBE2J2 UBL5 UBQLNL UBTD1 UBXN10 UCN UEVLD UFC1 UGT8 ULBP1 UPK3A UPK3B UPK3BL1 UPP1 UQCRFS1 URM1 UTP25 UTP4 UXT VAMP3 VAMP5 VAMP8 VASH1 VGLL2 VKORC1 VMA12 VMA22 VN1R1 VPREB1 VPS16 VPS36 VRK1 VSIG4 VSIG8 VSTM2A VSTM2L VWA1 WARS1 WDR24 WDR5B WDSUB1 WFDC10A WFDC9 WIF1 WNT10B WNT4 WNT9A XRCC2 ZBTB39 ZBTB48 ZC2HC1C ZC3H3 ZCRB1 ZDHHC11 ZDHHC7 ZFP64 ZKSCAN1 ZKSCAN3 ZMAT2 ZNF133 ZNF174 ZNF2 ZNF205 ZNF22 ZNF222 ZNF26 ZNF280C ZNF324 ZNF354C ZNF385A ZNF444 ZNF483 ZNF511 ZNF514 ZNF548 ZNF573 ZNF599 ZNF610 ZNF614 ZNF622 ZNF653 ZNF697 ZNF764 ZNF784 ZNF99 ZNHIT1 ZP3 ZSCAN12 ZSCAN5A ZWILCH

Column: 41467_2021_27670_MOESM4_ESM.xlsx-Dependent_factors-gene_symbol
Caption: human hepatoma cells using a pooled human genome-wide lentiviral ORFs library encoding more than **1**  Supplementary Data 1
Genes (2022): A1CF A4GALT AARS1 AASS ABCA10 ABCA12 ABCA6 ABCA7 ABCB1 ABCC10 ABCC8 ABCD1 ABCD3 ABCG1 ABCG5 ABI1 ABR ACKR5 ACO2 ACR ACSBG1 ACSBG2 ACTC1 ACTL7B ACYP1 ADAM19 ADAM29 ADAMTS13 ADAMTS14 ADAMTS16 ADAMTS17 ADAP2 ADARB2 ADCK1 ADCK5 ADCY5 ADGRB1 ADGRE3 ADGRF1 ADGRF3 ADGRF4 ADGRF5 ADGRG4 ADH7 ADM2 ADNP2 AFDN AGAP3 AGO4 AGPAT4 AGXT2 AHCTF1 AHI1 AHRR AHSA1 AIDA AIMP1 AJUBA AKAP10 AKAP14 AKAP5 ALDH3A1 ALDH6A1 ALDH8A1 ALDOC ALG10B ALG13 ALK ALKAL2 ALKBH8 ALPI ALPK2 AMD1 AMY1B AMY2B ANGPT4 ANK3 ANKFY1 ANKH ANKK1 ANKRD12 ANKRD13C ANKRD17 ANKRD20A1 ANKRD28 ANKRD29 ANKRD30A ANKRD37 ANKRD49 ANKRD53 ANKRD65 ANLN ANO10 ANO2 ANOS1 ANP32B ANP32E ANXA7 ANXA8L1 AP1B1 AP1S3 AP4B1 AP4S1 AP5Z1 APBB1IP API5 APOA1 APOBEC1 APOC2 APOLD1 APOM AQP12A AQP5 AQP6 AQP8 ARAP2 ARC AREG ARF6 ARFGAP2 ARFRP1 ARHGAP15 ARHGAP4 ARHGEF12 ARHGEF16 ARHGEF3 ARID2 ARID3C ARMC8 ARMCX1 ARPC5L ARSH ARSL ART3 AS3MT ASB15 ASB4 ASH1L ASH2L ASIC3 ASIC4 ASRGL1 ATAD5 ATCAY ATE1 ATF6B ATG3 ATG4D ATIC ATN1 ATP10A ATP11A ATP13A5 ATP2A3 ATP5MC3 ATP5MGL ATP8A2 ATP8B2 ATP8B4 ATP9A ATR ATRX AURKA B3GALT2 B3GALT6 B3GAT1 B3GNT4 B4GALT4 BACE2 BAG3 BASP1 BAX BAZ2A BCAR1 BCL11B BCORL1 BCS1L BDKRB2 BEAN1 BEND4 BEND7 BFSP1 BGN BHLHE22 BICC1 BICRAL BMAL2 BMP10 BMP2 BOLA2B BOLA3 BORA BPIFA1 BPIFB6 BPY2B BRCA2 BRD1 BRDT BRIX1 BRS3 BSDC1 BTBD2 BTBD7 BTD C10orf90 C11orf65 C16orf95 C1GALT1C1 C1QA C1QL3 C21orf91 C22orf15 C2orf69 C4BPA C5orf46 C6orf136 C6orf62 C8orf76 CA8 CAAP1 CABCOCO1 CABLES1 CABP2 CACFD1 CALCRL CALD1 CALML6 CAMK1 CAMK2A CAND1 CAPN10 CAPN12 CAPN3 CAPN7 CAPS2 CARD14 CARM1 CASP8 CASQ2 CBFB CBLN4 CBR3 CBR4 CBX5 CCDC102A CCDC106 CCDC127 CCDC141 CCDC172 CCDC191 CCDC82 CCDC85A CCKBR CCL2 CCNB1IP1 CCNB2 CCNE1 CCNO CCNT1 CCR10 CCR3 CCSER1 CCT7 CD109 CD200R1L CD46 CD5 CD55 CD5L CD70 CD80 CD84 CDC123 CDC14B CDC20 CDC37 CDC42BPA CDCA7L CDCA8 CDH10 CDH12 CDH24 CDK15 CDK16 CDK3 CDK5RAP3 CDKL4 CDKN2AIP CDKN2B CDKN2D CDR2L CEACAM16 CEACAM20 CEACAM4 CEBPA CEBPE CELF1 CEP19 CEP76 CES2 CFAP299 CFHR2 CFHR3 CGNL1 CHAC2 CHCHD10 CHCHD3 CHD4 CHD6 CHMP7 CHN1 CHRNE CHST2 CHST7 CIDEC CIMAP1C CISH CIT CLCA1 CLCF1 CLCN5 CLCN7 CLDN11 CLDN16 CLDN3 CLDN4 CLIP2 CLK1 CLPP CLPS CLPSL1 CLPSL2 CLTCL1 CLYBL CMA1 CMBL CNGA1 CNKSR1 CNOT2 CNTLN CNTNAP1 CNTNAP5 COA4 COBLL1 COL6A2 COPS9 COQ10B CORO1C CORT COX7A1 CPA5 CPAP CPEB2 CPN2 CPNE2 CPT1A CPT1C CPXCR1 CR1L CREB3 CREB3L4 CREG1 CRIP3 CRISP2 CRISP3 CRKL CRTC2 CRYBA4 CRYBB2 CRYGS CRYZ CS CSF1 CSNK1E CSPG5 CSRP1 CSTB CT45A1 CT45A3 CT83 CTAG1A CTDSPL2 CTSF CUL1 CUTC CWC15 CWC22 CXCL11 CXCL3 CYB5A CYB5R3 CYBA CYP2A13 CYP2C19 CYRIA CYSRT1 DAO DAP3 DAPP1 DAXX DAZL DBF4 DBN1 DBNDD2 DBX1 DBX2 DCAF6 DCBLD2 DCDC1 DCLK1 DCP1B DCST2 DDI2 DDR2 DDT DDX19A DDX20 DDX39B DEAF1 DEFA3 DEFB103B DEFB107B DEFB112 DEFB115 DEFB135 DEGS2 DENND11 DENND1C DENND4A DERA DES DGAT1 DGAT2L6 DGCR6 DHX16 DHX8 DIP2A DIRAS3 DIS3 DLEC1 DLG2 DLGAP4 DMAP1 DMRTC1 DMTN DNAAF6 DNAI1 DNAJB12 DNAJB13 DNAJB6 DNAJB8 DNAJC11 DNAJC21 DNAJC27 DNAJC5B DNAJC8 DNAL4 DND1 DNMBP DNMT3A DPEP2 DPH7 DPM2 DPM3 DPPA3 DRAM2 DRD4 DRG1 DSE DSG1 DUSP10 DUSP18 DUX1 DYNC1I2 DYNLRB1 E2F4 E2F5 ECHDC2 ECM1 EEA1 EED EEFSEC EEIG1 EFCAB11 EFHB EFHC1 EFHD1 EFNA2 EFNB3 EFR3A EGFL7 EI24 EIF1AY EIF2AK1 EIF2AK2 EIF2S1 EIF4E2 EIF4H ELAPOR2 ELFN2 ELP3 EMB EMC2 EMC4 EMILIN1 EMP1 EMX2 EN1 EOLA2 EP300 EPB41L2 EPB41L4B EPB42 EPCIP EPGN EPHA2 EPHA5 EPHA6 EPHA7 EPHB4 EPHX4 EPM2AIP1 ERBB2 ERBB3 ERCC2 ERCC3 ERCC4 ERG28 ERI1 ERMARD ERN2 ESCO1 ETV2 ETV3 EVC2 EVI5 EVX1 EXOC3L1 EXOC6 EXOC6B EXOSC2 EXT2 F7 FABP7 FAF1 FAM120AOS FAM162A FAM163A FAM163B FAM228B FAM50A FAM91A1 FAM9B FANCB FASTKD2 FAU FBP2 FBXL20 FBXO34 FBXO42 FBXO43 FBXO45 FBXO7 FBXW10B FBXW9 FCER2 FCGRT FCHSD2 FCN1 FDXR FECH FFAR2 FGD3 FGF13 FGF2 FGF22 FGF4 FGFR2 FGL2 FGR FHIP1B FIBIN FKBP14 FKBPL FLG FLNB FLT4 FNDC4 FNDC8 FNIP2 FOLR2 FOXD1 FOXD4L1 FOXE1 FOXF1 FOXF2 FOXJ1 FOXM1 FOXP1 FOXS1 FPGT FRA10AC1 FRG1 FRMD4B FRS3 FRZB FSCN3 FST FSTL3 FSTL5 FTMT FUBP3 FXR2 FYN FZD3 FZD8 G6PC2 GABPA GABPB2 GABRA2 GABRA4 GABRB1 GABRQ GAGE10 GAGE12E GAGE6 GALNS GALNTL6 GALP GARIN3 GAS2L2 GATA1 GATD1 GBP6 GBP7 GCFC2 GCK GDF11 GDI1 GEMIN4 GFM1 GFPT2 GFRA1 GGPS1 GIGYF1 GIGYF2 GINS3 GJA10 GJA8 GJB3 GJC3 GLB1L2 GLRX GM2A GMDS GMEB1 GMPR2 GNAQ GNAT2 GNGT1 GNRHR GOLPH3L GOT1 GP5 GPAM GPATCH3 GPC3 GPC4 GPD1 GPI GPKOW GPR137B GPR149 GPR15 GPR150 GPR155 GPR158 GPR171 GPR173 GPR183 GPR31 GPR65 GPR84 GPR88 GPRASP2 GPRC5A GPRC5D GPRC6A GPSM2 GPT GPX6 GRAMD1C GRAP2 GRB7 GRHPR GRIK5 GRIN3B GRK1 GRK7 GRP GRXCR1 GSDMD GSDME GSTA2 GSTA4 GTF2E1 GTF2H1 GTPBP10 GUCY2F GYS1 H1-3 H1-5 H1-6 H2AC14 H2AC19 H2BC11 H2BC12 H3C6 HAAO HABP2 HACD1 HACD3 HAP1 HAUS5 HBA2 HCK HCN1 HCN2 HDAC2 HDAC9 HDGF HDGFL1 HDLBP HEBP1 HEBP2 HECTD1 HECTD2 HELB HERC4 HES1 HES3 HEXA HEXIM2 HEY1 HGS HHIP HIC2 HID1 HIF3A HIGD1C HIGD2A HIPK3 HIRA HIVEP2 HK2 HLA-DQB1 HLTF HMGA2 HMGB1 HMGCLL1 HMGXB4 HMSD HMX1 HNF1A HNF4G HNRNPUL2 HOMER2 HOXA10 HOXA6 HOXB2 HOXB8 HOXC12 HOXC8 HOXD1 HOXD13 HPD HPR HPS5 HRH2 HS3ST6 HSCB HSD11B1 HSD17B2 HSDL1 HSF2BP HSF4 HSFX1 HSFY1 HSFY2 HSH2D HSPA1B HSPB8 HTR1E HTRA3 HYOU1 ICAM2 ICAM4 IFI27 IFITM1 IFITM5 IFNGR2 IFT52 IGF2BP1 IGF2BP3 IGF2R IGK IGSF1 IGSF21 IGSF5 IGSF9 IKZF1 IKZF3 IKZF4 IL11 IL17RA IL23A IL2RG IL36RN IL3RA IL7 ILDR2 ILKAP INA ING2 INHBB INSIG2 INTS10 INTS15 IP6K1 IPO9 IQCF2 IQCK IQSEC2 IRAK4 IRF2 IRX1 ISCA1 ISM1 ISM2 ITGA5 ITGA8 ITIH6 ITM2A ITPKB ITPR2 ITPR3 JAG1 JUNB KANSL1 KANSL1L KAT7 KATNB1 KBTBD12 KCNAB3 KCNB1 KCNB2 KCNF1 KCNH2 KCNH4 KCNIP1 KCNIP4 KCNJ1 KCNJ9 KCNMB3 KCNN3 KCTD15 KCTD4 KDM5C KHDRBS3 KIAA0825 KIAA1191 KIAA1586 KIF13B KIF20A KIF23 KIF26B KIF4B KIFBP KIR2DL3 KIR2DS3 KIR2DS5 KISS1 KLC2 KLF5 KLF8 KLHDC10 KLHL22 KLK13 KLK6 KLK9 KLRC3 KLRK1 KPNA1 KPNA4 KPRP KRABD2 KRT3 KRT37 KRT76 KRT78 KRT82 KRT85 KRTAP10-10 KRTAP12-3 KRTAP13-3 KRTAP17-1 KRTAP19-1 KRTAP19-2 KRTAP4-4 KRTAP5-1 KRTAP5-11 KRTAP5-2 KRTAP5-3 KRTAP5-8 KRTAP6-1 KRTAP6-2 KYNU L2HGDH L3MBTL1 LAMA4 LAMB2 LAMC3 LAMTOR2 LARP4B LARP7 LATS2 LCE1D LCE1E LCE1F LCE2C LCE3A LCE5A LCN6 LCOR LCTL LDLR LEPROTL1 LFNG LGI1 LHFPL4 LHX1 LHX2 LHX3 LHX4 LIFR LILRB1 LIMK1 LIN54 LIN7C LIPC LIPK LMAN1 LMAN1L LMLN LMNB2 LONP1 LRP3 LRRC14 LRRC14B LRRC17 LRRC40 LRRC4B LRRC58 LRRC8D LRRK1 LSM1 LSP1 LSR LTV1 LUM LURAP1L LY6G5B LY6G5C LYAR LYRM7 LYSMD3 LYVE1 LZTS1 M1AP MAD2L2 MAGEA2B MAGEB4 MAGED2 MAGED4B MAGEL2 MAGI1 MAMDC4 MAN2B1 MAN2C1 MAP1A MAP1B MAP1LC3B2 MAP2K2 MAPK3 MAPK6 MAPKAP1 MAPKAPK5 MAPRE3 MAS1L MATK MBD1 MBNL2 MCC MCM9 MDGA1 MDGA2 MDM2 MEA1 MECOM MED23 MED4 MEGF6 MEGF9 MEI1 MELK METAP1D METTL15 METTL21C METTL25 METTL27 METTL2A METTL2B METTL6 METTL8 METTL9 MEX3C MFAP2 MFAP5 MFF MGRN1 MGST3 MIB2 MICALL1 MICU3 MIF MINDY1 MINK1 MITD1 MITF MKRN1 MLLT3 MLNR MMP23B MMP24 MMP27 MMP8 MMUT MND1 MNX1 MOB1B MOB3B MON1A MPC1 MPC2 MPDZ MPL MPP3 MRFAP1 MRGPRX3 MRPL17 MRPL18 MRPL36 MRPL4 MRPL53 MRPS2 MRPS21 MRPS22 MRPS28 MRPS31 MRPS5 MRRF MS4A12 MS4A3 MSANTD2 MSGN1 MSH5 MSI2 MSL2 MSTN MTCL2 MTCP1 MTDH MTM1 MTMR14 MTMR8 MTRES1 MTURN MTUS2 MUC13 MVD MXD4 MXRA8 MYC MYCN MYH13 MYH4 MYL4 MYO19 MYO3A MYO7A MYOZ1 MYOZ2 MYSM1 N4BP1 NAA16 NAA38 NAALADL2 NADK NADSYN1 NANOGP8 NAPB NASP NATD1 NAV2 NBEAL1 NBPF9 NCBP3 NCF1 NCKAP5 NCMAP NCOA7 NCR3 NDC80 NDUFA13 NDUFA2 NDUFA3 NDUFA8 NDUFB4 NDUFB7 NDUFS2 NEBL NEIL1 NEK11 NEXMIF NFIC NFIL3 NHEJ1 NHERF1 NHLH1 NHSL3 NIBAN3 NID2 NIFK NIPA1 NKRF NKX6-3 NLGN1 NLGN2 NLRP9 NME5 NMI NOA1 NOBOX NOD1 NOD2 NOM1 NOMO3 NOS1 NOSTRIN NOVA1 NOVA2 NPAS3 NPC2 NPHS1 NPIPB15 NPL NPR3 NPS NPTXR NPY2R NR0B1 NR2E3 NR5A1 NR5A2 NRG1 NRSN1 NSMCE4A NT5DC1 NT5E NTAQ1 NTHL1 NTSR1 NUBP2 NUCKS1 NUCLEOLIN NUDT12 NUDT16L1 NUP35 NUP62 NXF2 NXPE2 OARD1 OGFR OGFRL1 OLFM3 OPRPN OR10G8 OR12D3 OR13C3 OR13C8 OR1J1 OR2A2 OR2T1 OR4D11 OR4D2 OR4F3 OR4K14 OR4N2 OR4Q3 OR51B6 OR52D1 OR5C1 OR5J2 OR5L2 OR5M1 OR5M9 OR5P3 OR6C1 OR6N1 OR7A5 OR7C2 OR9Q2 ORMDL2 OSR1 OTOF OTOP2 OTX2 OVCH1 OXA1L P2RX4 P2RX7 P2RY1 P2RY13 P2RY2 PAFAH1B1 PAFAH1B2 PAGE4 PAK3 PAK6 PALM2AKAP2 PANX3 PAPOLA PAPSS2 PARG PARP16 PARPBP PASD1 PATZ1 PAX9 PBDC1 PCBD1 PCDH11Y PCDHGA4 PCED1A PCID2 PCK1 PCMTD1 PCNX1 PCSK1 PDCD2L PDCD5 PDE12 PDE6C PDHA1 PDIK1L PDLIM1 PDPR PDRG1 PDX1 PECAM1 PECR PEG10 PER1 PER2 PER3 PFDN2 PFKFB4 PGA4 PGAP4 PGBD1 PGBDF PGM1 PGR PGRMC2 PHF10 PHGDH PHKA2 PI3 PI4KA PIEZO2 PIK3C3 PIK3CG PIP PIP4K2A PIP4P2 PIP5K1C PITPNC1 PITX2 PKM PKNOX2 PLA2G5 PLA2G6 PLA2R1 PLAC9 PLCXD3 PLD5 PLEK PLEKHA5 PLEKHA7 PLG PLGRKT PLK1 PLPPR4 PLRG1 PLXNB2 PMP2 PMPCB PNISR PNLIPRP1 PNLIPRP2 PNMA1 PNPLA7 POC1B POFUT3 POGZ POLN POLQ POLR1F POLR3G POP4 POTED POTEG POU2F3 POU3F3 POU4F1 PPARGC1A PPEF2 PPIAL4A PPIH PPM1H PPME1 PPP1R14A PPP1R14B PPP2R1A PPP2R5A PRAMEF22 PRB4 PRDM12 PRDM13 PRDM16 PRDX3 PRDX4 PREX1 PRIMA1 PRKACA PRKACB PRKCB PRKCE PRKCI PRKCZ PRKD1 PRKD2 PRKG2 PRKX PRLR PRM3 PRMT3 PRR15 PRSS35 PRSS53 PRY2 PSD2 PSG1 PSG4 PSMC2 PSMC3 PSMC6 PSMD11 PSMD12 PSMD3 PSME3IP1 PSPH PTDSS1 PTGER3 PTGFRN PTGS1 PTH2 PTMS PTN PTPN12 PTPN5 PTPRN2 PTPRT PTS PTTG2 PTX4 PUSL1 PVR PYCR3 PYGO2 QRICH2 QRSL1 RAB11B RAB11FIP5 RAB18 RAB21 RAB27A RAB36 RAB4B RAB7A RABEP2 RABL2B RAD18 RAD51AP1 RAD54B RAG2 RAI2 RALGAPA1 RALGPS2 RAN RANBP10 RANBP17 RAP2A RAPGEF1 RAPGEF4 RAPGEF5 RARG RARRES1 RASL10A RB1CC1 RBM24 RBM4 RBM46 RBM4B RBM6 RBMY1J RBP1 RBP5 RBPJL RCC1L RCVRN RDH10 RDH8 REG4 RELN REPIN1 RERE REXO2 RFC3 RFPL1 RGP1 RGPD1 RGS12 RGS21 RGS22 RGS3 RHBDL3 RHOB RHOBTB3 RHOG RHOH RHOT2 RHOXF2 RIBC1 RICTOR RIF1 RILP RIMKLA RIMS1 RIOX2 RIPOR1 RIPOR3 RIPPLY3 RLIG1 RNASE10 RNASE12 RNASEH2A RNASET2 RNF114 RNF115 RNF121 RNF123 RNF149 RNF157 RNF167 RNF170 RNF175 RNF208 RNF212 RNF215 RNF216 RNF32 RNF39 RNF4 RNF8 RNMT ROCK2 ROM1 RORB ROS1 RP1 RPL13A RPL27A RPL36 RPL7A RPP21 RPRD2 RPS15 RPS27 RPS6KB2 RRAD RRAGB RRAS RREB1 RRM2 RRN3 RRP9 RSBN1L RSF1 RSPH6A RUNX2 RYK S100A1 S100A16 S100A7 SAA4 SALL1 SAMD11 SAR1B SART1 SAT2 SAXO1 SAXO5 SBF1 SCARA5 SCGB1A1 SCGB3A1 SCN4A SCO1 SCRIB SCT SCTR SCUBE1 SDF2 SDHAF3 SEC14L2 SEC14L5 SEC61B SEC62 SEC63 SELENOI SEMA3D SEMA6A SENP3 SERF1A SERPINA10 SERPINB6 SERPINF2 SETD3 SETDB1 SF3A2 SF3B2 SFTPC SGIP1 SGK1 SGK3 SGPL1 SH2D3A SH2D3C SH3GLB2 SHC2 SHH SIKE1 SIN3A SIX6 SKIDA1 SKOR1 SLC11A2 SLC12A1 SLC13A1 SLC14A1 SLC16A1 SLC16A2 SLC18A1 SLC18A2 SLC19A1 SLC1A6 SLC22A13 SLC22A14 SLC22A25 SLC22A4 SLC22A6 SLC24A3 SLC25A16 SLC25A19 SLC25A31 SLC25A33 SLC25A40 SLC25A42 SLC25A47 SLC25A6 SLC26A4 SLC26A5 SLC27A1 SLC2A4 SLC2A7 SLC30A10 SLC35A3 SLC35B3 SLC35E3 SLC35E4 SLC35F2 SLC36A1 SLC37A1 SLC38A7 SLC39A6 SLC3A1 SLC41A2 SLC43A3 SLC4A2 SLC4A7 SLC5A1 SLC5A3 SLC6A13 SLC6A17 SLC6A19 SLC6A2 SLC6A6 SLC71A1 SLC8A2 SLC9D1 SLCO1B3 SLCO4A1 SLF1 SLF2 SLFN13 SLITRK1 SLITRK4 SLX1A SMAD4 SMARCAD1 SMARCB1 SMC5 SMC6 SMOX SMPD1 SMTNL1 SNAP25 SNAPC1 SNAPC4 SNCB SNRPA SNRPE SNTG1 SNX13 SNX16 SNX29 SNX33 SNX8 SOAT1 SOCS1 SOCS7 SOFU1 SORCS2 SOS1 SOX11 SOX13 SOX6 SP100 SP7 SPAG17 SPAG6 SPANXA2 SPATA19 SPATA22 SPATA7 SPDYC SPDYE1 SPEF2 SPEM1 SPI1 SPIDR SPINK14 SPIRE1 SPMAP2 SPMIP2 SPMIP5 SPNS1 SPOUT1 SPRR2B SPRR2E SPRR2F SPSB4 SPTA1 SPTBN2 SPTLC1 SPTLC2 SPX SREBF2 SRL SRP72 SRPK3 SRR SRRM4 SRSF7 SRXN1 SSPN SSRP1 SSTR5 SSX3 SSX5 SSX7 ST3GAL1 ST8SIA3 ST8SIA5 STAMBP STARD3 STARD3NL STARD6 STAT1 STAT3 STAT5A STAT5B STAU2 STC2 STIM1 STK16 STK3 STK36 STMN2 STOML1 STOML2 STPG4 STRA8 STX1B STX8 STXBP2 STXBP5L STYK1 SUFU SULT1C3 SUN1 SURF4 SUSD6 SVIL SYCE2 SYCP3 SYMPK SYNE4 SYNGAP1 SYNPO SYT13 SYT8 SYTL4 SZT2 TAAR2 TAAR5 TAB1 TAB2 TACR1 TAF1B TAF3 TAF4 TAF6 TAF7L TANC2 TAS2R30 TAS2R43 TASL TBC1D3B TBC1D3F TBC1D4 TBC1D5 TBC1D8 TBK1 TBL1XR1 TBX1 TBX6 TCF15 TCF25 TCF7L2 TCHHL1 TCTA TDRD12 TEAD1 TEAD2 TEFM TEK TENM2 TENT4B TERB2 TERT TET1 TET2 TEX13B TEX264 TEX44 TFAP2C TFAP2E TFB1M TGM2 TGM7 THAP5 THAP9 THEM4 THOC5 THOC7 THOP1 THY1 TIAL1 TIMM29 TIMP3 TIPRL TJP2 TK1 TLR2 TLX2 TM6SF2 TMA7 TMC1 TMC6 TMCO1 TMCO6 TMED9 TMEM117 TMEM123 TMEM138 TMEM144 TMEM147 TMEM14A TMEM165 TMEM169 TMEM242 TMEM255A TMEM33 TMEM35A TMEM40 TMEM45A TMEM65 TMEM74B TMEM88 TMEM9 TMOD2 TMPRSS6 TMPRSS9 TMSB15A TMT1B TNFRSF11B TNFRSF13C TNK1 TNKS2 TOP2B TOX2 TP53TG5 TPGS1 TPH2 TPP1 TPR TPRN TPSG1 TRA2B TRADD TRAPPC5 TREM2 TREX2 TRIB2 TRIM15 TRIM34 TRIM36 TRIM45 TRIM5 TRIM67 TRIM8 TRIOBP TRNAU1AP TRPA1 TRPT1 TRPV1 TSFM TSHZ2 TSPAN13 TSPAN7 TSPO TSPYL2 TSR2 TSSK4 TST TTBK1 TTC12 TTC17 TTC7B TTYH1 TUBA3C TUFM TUT7 TXNDC12 TXNDC17 TXNDC2 TXNIP TXNL1 TYMS TYW2 U2AF1L4 UBAC1 UBALD2 UBE2K UBE2N UBE2Q2 UBE2V1 UBL4B UCN2 UFSP2 UGDH UGT1A8 UGT2B15 UGT2B28 UPP2 UQCC4 USP13 USP2 USP21 UTP15 UTP3 VAMP4 VAPB VAV3 VAX1 VEZF1 VIL1 VIPR2 VKORC1L1 VOPP1 VPS18 VPS39 VPS54 VPS9D1 VRK2 VTI1B VWA7 WARS2 WASF3 WASL WDR44 WDR64 WDR72 WWC1 XAGE1B XKR6 XPC XPR1 YBX1 YEATS4 YKT6 YME1L1 YTHDF3 YWHAH ZBTB14 ZBTB2 ZBTB3 ZBTB34 ZBTB7C ZC3H10 ZC3H13 ZC3H14 ZCCHC7 ZDHHC13 ZDHHC6 ZFAND4 ZFP30 ZFP36 ZFP36L2 ZIK1 ZMYM2 ZMYM5 ZNF10 ZNF114 ZNF121 ZNF17 ZNF19 ZNF197 ZNF215 ZNF24 ZNF277 ZNF280A ZNF280B ZNF280D ZNF296 ZNF383 ZNF385B ZNF385C ZNF385D ZNF397 ZNF426 ZNF449 ZNF462 ZNF479 ZNF480 ZNF485 ZNF492 ZNF496 ZNF528 ZNF547 ZNF561 ZNF57 ZNF584 ZNF586 ZNF589 ZNF655 ZNF683 ZNF707 ZNF791 ZNF8 ZNF808 ZNHIT6 ZNRF3 ZPLD1 ZSCAN10 ZSCAN18 ZSCAN20 ZSCAN26 ZSCAN32 ZW10
